Paper: PMC11665846
Gene lists read by software from the paper's tables and supplementary files (Rummagene). Names were converted to human gene symbols, whatever the organism studied; row order is not kept.

Column: SYB2-18-250-s001.xlsx-Supp_Table_3-Supplementary_Table_3_The_list_of_DEGs_derived_from_integrated_analysis_of_the_GSE57691_and_GSE47472_datasets
Genes (74): ADH1A AP3D1 ARL17A ASNS BACH2 BBX BCL11A CAP2 CARM1 CBX6 CCR7 CLN5 COX17 COX5B CSNK2A2 CTSZ CXXC5 DUSP3 FCN1 FGFR1 FKBP5 FOSB FOXO1 GFOD1 GMDS GSDMB HBA2 HBB HBG2 IFT38 IL1B IL6 ITGA10 JAG1 KLF9 LIMCH1 LSM2 MAOA MCAM MRPL20 MSTN MT1M MT1X NECAB3 NFIA NPTX2 NR2F6 OGT OSTC PADI4 PGRMC1 PPP1R12C PPP1R3C PRUNE2 PTGS2 RBPMS2 RCAN2 RPL21 RPL24 RPL26 RPL35A RPL39 SCRG1 SIK1 SOCS3 SPRN SYNC TIMP4 TM2D3 TMEM181 WDR82 XPA ZNF462 ZNF831

Column: SYB2-18-250-s001.xlsx-Supp_Table_4-Supplementary_Table_4_Feature_selection_using_the_SVM-RFE_method
Genes (5): CBX6 CCR7 HBA2 LIMCH1 RBPMS2
